Source: Rummagene, which extracts columns of genes from supplementary tables. Genes are given as human symbols even where the study used another organism, and not in the table's order.

Genes (44): ELMOD3, MAK16, RBFOX2, RBM10, RBM11, RBM12, RBM14, RBM15, RBM17, RBM18, RBM19, RBM20, RBM22, RBM23, RBM24, RBM25, RBM26, RBM27, RBM28, RBM3, RBM33, RBM34, RBM38, RBM39, RBM4, RBM41, RBM42, RBM43, RBM44, RBM45, RBM46, RBM47, RBM48, RBM4B, RBM5, RBM6, RBM7, RBM8A, RBMX, RBMY1A1, RNPC3, SCAF8, TUT1, ZCRB1
Column: cancers-14-00643.nxml--Unnamed_0
Caption: members, are involved in RNA metabolism due to their capacity of binding this molecule (**Table 2**)  Global functions of all RBM-family membersRBMY1A1RBMXRBM3RBM4RBM4BRBM5RBM6RBM7RBM8ARBM9RBM10RBM11RBM12RBM13RBM14RBM15RBM16RBM17RBM18RBM19RBM20RBM21RBM22RBM23RBM24RBM25RBM26RBM27RBM28RBM29RBM30RBM33RBM34RBM36RBM38RBM39RBM40RBM41RBM42RBM43RBM44RBM45RBM46RBM47RBM48

Paper: PMC8833553
